Paper: PMC5234438
Source: Rummagene, which extracts columns of genes from supplementary tables. Genes are given as human symbols even where the study used another organism, and not in the table's order.

Column: peerj-05-2829-s002.csv--tracking_id
Caption: “NA” (File S1), 2,183 CTSs with all eight FPKM values of 0 or NA (**File S2**)  Coding transcript sequences with FPKM values of 0Normalized FPKM values for monolayer and matrix samples. Coding transcript sequences removed from downstream analyses due to sub-threshold values of 0  Click here for additional data file
Genes (1634): AADACL2, AADACL3, ACSM4, ACTL9, ACTRT2, ACY3, ADAM2, ADAM30, ADAMDEC1, ADGRD2, ADGRE1, ADGRG3, ADH7, ADIG, ADRB3, AFM, AGR3, AGXT, AHSP, AKAIN1, AKAP4, AKR1C8, ALAS2, ALKAL1, ALOX15B, ALPI, AMBN, AMELX, AMELY, ANKRD30A, ANKRD34C, ANTXRL, APCS, APOA2, APOA4, APOBEC1, APOC3, APOF, AQP12A, AQP12B, AQP9, ARHGAP15, ARL5C, ASB10, ASB17, ASCL4, ASGR2, ATOH1, ATP1A4, ATXN3L, AVPR2, AWAT1, B3GNT3, BAGE, BANF2, BARHL2, BARX2, BATF, BEND2, BHLHE23, BLK, BPIFA1, BPIFA2, BPIFA3, BPIFB1, BPIFB6, BPY2B, BRS3, BSPH1, BSPRY, BSX, BTNL3, C10orf120, C10orf53, C10orf71, C12orf42, C14orf180, C16orf78, C18orf63, C1QA, C1QB, C1orf105, C20orf173, C22orf42, C2orf78, C4orf17, C5orf58, C7orf33, C8A, C8B, C8orf74, C9orf153, C9orf57, CA1, CA6, CABP2, CABP5, CABS1, CACNA1S, CACNG3, CALHM3, CALML5, CARD18, CARTPT, CASP14, CASR, CATSPER4, CBFA2T3, CBLL2, CCDC166, CCDC172, CCDC83, CCER1, CCL13, CCL14, CCL15, CCL16, CCL17, CCL18, CCL19, CCL21, CCL23, CCL8, CCM2L, CCR2, CCR3, CCR5, CCR8, CD164L2, CD1A, CD1B, CD1E, CD2, CD207, CD244, CD300A, CD300E, CD300LB, CD300LD, CD300LF, CD300LG, CD33, CD3D, CD5, CD53, CD86, CD8B, CDRT15L2, CDX2, CDX4, CDY1B, CDY2A, CDY2B, CEACAM16, CEACAM18, CEACAM21, CEACAM3, CEACAM4, CEACAM6, CEACAM7, CELA2A, CELA2B, CELA3A, CELA3B, CERS3, CETN1, CFAP107, CFAP47, CFAP97D1, CFC1, CFC1B, CFHR5, CHAT, CHP2, CHRNA2, CHRNB3, CIB4, CIMAP1A, CIMAP2, CIMIP1, CIMIP4, CKM, CLC, CLDN17, CLDN22, CLDN25, CLDN8, CLEC1A, CLEC1B, CLEC2A, CLEC4C, CLEC4F, CLEC4G, CLEC4M, CLEC6A, CLPS, CLPSL1, CLPSL2, CLRN2, CNBD1, CNGA2, CNGB1, CNTNAP5, COX6A2, COX7B2, CPLX2, CPN1, CPXCR1, CR2, CRCT1, CREB3L3, CRIPTO3, CRISP1, CRISP2, CRISP3, CRLF2, CRNN, CRP, CRYGA, CRYGB, CRYGD, CSH1, CSH2, CSHL1, CSN2, CST11, CST5, CST8, CST9, CSTA, CSTL1, CT45A1, CT45A2, CT45A3, CT45A5, CT45A6, CT47A1, CT47A11, CT47A2, CT47A3, CT47A4, CT47A5, CT47A6, CT47A7, CT47B1, CT83, CTCFL, CTSG, CTXN3, CWH43, CXCL17, CXCL9, CXCR2, CXorf51A, CXorf51B, CXorf65, CXorf66, CYLC1, CYP11B1, CYP11B2, CYP2A13, CYP2A6, CYP2A7, CYP2C9, CYP4A11, CYP4A22, CYP4B1, CYP4F12, CYP4F22, CYP4F8, CYP4Z1, DAOA, DAZ1, DAZ2, DAZ3, DAZ4, DBX1, DCAF8L1, DCD, DDI1, DDX53, DEFA1, DEFA1B, DEFA4, DEFA5, DEFA6, DEFB1, DEFB103A, DEFB103B, DEFB104B, DEFB105A, DEFB105B, DEFB106B, DEFB107A, DEFB107B, DEFB108B, DEFB110, DEFB112, DEFB113, DEFB114, DEFB115, DEFB116, DEFB118, DEFB119, DEFB121, DEFB123, DEFB124, DEFB125, DEFB126, DEFB127, DEFB128, DEFB129, DEFB130A, DEFB131A, DEFB132, DEFB134, DEFB135, DEFB136, DEFB4A, DEFB4B, DHRS7C, DLX4, DMBX1, DMRTB1, DMRTC2, DNAJB8, DNASE1L3, DNMT3L, DNTT, DPEP3, DPPA5, DPRX, DRD3, DRD5, DRGX, DSCAML1, DSG4, DTHD1, DUSP21, DUSP29, EDDM3A, EDDM3B, EDN3, EGFL6, EIF4E1B, ELSPBP1, ENPP7, EPB42, EPHA8, EPPIN-WFDC6, EPS8L3, EQTN, ERICH4, ERICH6B, EVX1, EVX2, F11, F13B, F9, FA2H, FABP1, FABP9, FADS6, FAM151A, FAM153A, FAM163A, FAM170B, FAM177B, FAM187B, FAM221B, FAM24A, FAM3D, FAM47A, FAM47B, FAM9A, FAM9C, FANCD2OS, FATE1, FBP2, FCAMR, FCER1A, FCER2, FCGR2B, FCGR3A, FCGR3B, FCN1, FCN2, FCRL1, FCRL3, FCRL5, FDCSP, FERD3L, FEV, FFAR1, FFAR3, FFAR4, FGA, FGF10, FGF19, FGF21, FGF4, FGF6, FHL5, FIGLA, FIMP1, FOLR2, FOXB2, FOXI1, FOXI2, FOXN1, FOXN4, FOXR2, FRG2B, FSHB, FSHR, FTHL17, FTMT, FXYD2, FXYD4, G6PC1, G6PC2, GAB4, GABRG1, GABRG2, GABRP, GABRR3, GAGE1, GAGE12B, GAGE12F, GAGE2D, GAGE4, GAGE5, GALNTL5, GALR1, GARIN3, GARIN6, GBP7, GC, GCOM1, GDA, GDF2, GDPD4, GFI1B, GFRA4, GH1, GH2, GHRH, GHRHR, GIMAP1, GIMAP1-GIMAP5, GIMAP4, GIMAP5, GIMAP6, GIMAP7, GIMAP8, GJA10, GJA8, GJB1, GJD2, GKN2, GLOD5, GLRA3, GLT6D1, GML, GNAT1, GNGT1, GNLY, GOT1L1, GP9, GPHB5, GPR101, GPR119, GPR139, GPR142, GPR148, GPR149, GPR15LG, GPR171, GPR174, GPR26, GPR31, GPR32, GPR33, GPR6, GPR75-ASB3, GPRC6A, GPX6, GRHL2, GRP, GSC2, GSTA3, GSTT4, GSX1, GTSF1, GUCA2A, GUCA2B, GYPA, GZMH, H2AC1, H2BC1, H2BC3, H2BW1, H4C13, H4C7, HAMP, HAVCR1, HBB, HBM, HCRT, HELT, HES3, HHLA1, HIGD1C, HLA-DQA1, HLA-DQA2, HLA-DRB3, HLA-DRB4, HMGB4, HMHB1, HMX1, HMX2, HMX3, HOXA13, HOXA6, HOXA9, HOXC10, HOXC11, HOXC12, HOXC13, HOXC4, HOXC5, HOXC9, HOXD12, HOXD13, HP, HRG, HS3ST6, HSPE1-MOB4, HTN1, HTN3, HTR1A, HTR1E, HTR2C, HTR3A, HTR3B, HTR3C, HTR3D, HTR3E, HTR5A, IDO2, IFITM5, IFNA10, IFNA14, IFNA16, IFNA17, IFNA2, IFNA4, IFNA6, IFNA7, IFNB1, IFNG, IFNK, IFNL1, IFNL2, IFNL3, IGFL1, IGLL5, IGSF21, IKZF3, IL12RB1, IL17A, IL19, IL2, IL20, IL21, IL23R, IL27, IL2RA, IL31, IL36A, IL36RN, IL38, IL5RA, IL9, INS, IQCF2, IQCF3, IQCF5, IQCF6, IRGC, ISX, ITIH1, ITIH6, IZUMO1, IZUMO1R, IZUMO2, JAML, KASH5, KCNA10, KCNG4, KCNK16, KCNK18, KCNV1, KERA, KHDRBS2, KIF2B, KIR2DL1, KIR2DL2, KIR2DL3, KIR2DL5A, KIR2DL5B, KIR2DS1, KIR2DS2, KIR2DS3, KIR2DS4, KIR2DS5, KIR3DL1, KIR3DL2, KIR3DL3, KIR3DS1, KLHL40, KLK1, KLK11, KLK12, KLK13, KLK15, KLK2, KLK3, KLK6, KLK8, KLK9, KLRB1, KLRF2, KNCN, KNG1, KPLCE, KPRP, KRT1, KRT2, KRT20, KRT222, KRT24, KRT25, KRT26, KRT27, KRT28, KRT31, KRT35, KRT36, KRT74, KRT77, KRT84, KRT9, KRTAP1-3, KRTAP10-1, KRTAP10-10, KRTAP10-11, KRTAP10-12, KRTAP10-2, KRTAP10-3, KRTAP10-4, KRTAP10-5, KRTAP10-6, KRTAP10-7, KRTAP10-8, KRTAP10-9, KRTAP12-1, KRTAP12-2, KRTAP12-3, KRTAP12-4, KRTAP13-1, KRTAP13-2, KRTAP13-3, KRTAP13-4, KRTAP15-1, KRTAP17-1, KRTAP19-1, KRTAP19-2, KRTAP19-3, KRTAP19-4, KRTAP19-5, KRTAP19-6, KRTAP19-7, KRTAP19-8, KRTAP20-1, KRTAP20-2, KRTAP20-3, KRTAP20-4, KRTAP21-1, KRTAP21-2, KRTAP21-3, KRTAP22-1, KRTAP22-2, KRTAP23-1, KRTAP24-1, KRTAP25-1, KRTAP26-1, KRTAP27-1, KRTAP3-1, KRTAP3-2, KRTAP3-3, KRTAP4-1, KRTAP4-2, KRTAP4-3, KRTAP4-4, KRTAP4-5, KRTAP5-11, KRTAP5-3, KRTAP5-4, KRTAP5-5, KRTAP5-6, KRTAP6-1, KRTAP6-2, KRTAP6-3, KRTAP8-1, KRTAP9-1, KRTAP9-2, KRTAP9-3, KRTAP9-4, KRTAP9-8, KRTAP9-9, KRTDAP, LACRT, LAIR2, LALBA, LBX1, LCE1A, LCE1B, LCE1C, LCE1D, LCE1F, LCE2B, LCE2C, LCE2D, LCE3A, LCE3B, LCE3C, LCE3D, LCE3E, LCE6A, LCN10, LCN15, LCN6, LCN8, LCN9, LDLRAD1, LELP1, LEUTX, LGALS13, LGALS14, LGALS16, LHFPL7, LHX5, LHX9, LILRA1, LILRA2, LILRA3, LILRA5, LILRB2, LILRB5, LIM2, LINGO4, LMOD2, LMX1A, LOC100533997, LOC389831, LRIT1, LRIT2, LRRC10, LRRC30, LRRC31, LRRC3C, LRRC52, LRRC72, LRRC74A, LUZP4, LY86, LY9, LYPD2, LYPD4, LYZL1, LYZL2, LYZL6, MAG, MAGEA1, MAGEA11, MAGEA2, MAGEA2B, MAGEA3, MAGEA4, MAGEA6, MAGEA9, MAGEA9B, MAGEB1, MAGEB18, MAGEB2, MAGEB3, MAGEB4, MAGEB6, MAGEC1, MAGEC2, MAS1, MAS1L, MATK, MBD3L2, MBD3L3, MBD3L4, MBD3L5, MBL2, MCHR2, MEP1A, MFSD6L, MMD2, MMP20, MMP26, MMP27, MNDA, MNX1, MOGAT2, MOGAT3, MOS, MRAP, MRGPRD, MRGPRE, MRGPRG, MRGPRX1, MRGPRX2, MROH2B, MS4A1, MS4A13, MS4A14, MS4A3, MS4A5, MS4A6A, MS4A6E, MS4A8, MT1B, MT4, MUC15, MUC17, MUC2, MUC21, MUCL1, MYBPC3, MYF5, MYH1, MYH4, MYH6, MYH8, MYMK, MYOD1, NAA11, NANOGNB, NANOS2, NCR2, NCR3, NEBL, NEU2, NEUROD4, NEUROD6, NEUROG1, NEUROG2, NEUROG3, NKX2-3, NKX6-3, NLRP13, NLRP4, NLRP5, NLRP6, NMRK2, NMS, NOBOX, NOX3, NPBWR2, NPS, NPSR1, NPVF, NR1H4, NT5C1A, NTS, NXNL1, OBP2B, OC90, ODF1, ODF4, OLIG3, ONECUT3, OOSP2, OPN1LW, OPN1MW, OPN1MW2, OPRPN, OR10A2, OR10A4, OR10A5, OR10A7, OR10AG1, OR10C1, OR10G2, OR10G3, OR10G7, OR10G8, OR10G9, OR10H1, OR10H2, OR10H3, OR10H4, OR10H5, OR10J1, OR10J5, OR10K1, OR10K2, OR10P1, OR10Q1, OR10R2, OR10S1, OR10T2, OR10V1, OR10W1, OR10X1, OR10Z1, OR11G2, OR11H1, OR11H12, OR11H4, OR11L1, OR12D3, OR13C3, OR13C4, OR13C5, OR13C8, OR13C9, OR13D1, OR13F1, OR13G1, OR13H1, OR14A16, OR14C36, OR14I1, OR14J1, OR1A1, OR1A2, OR1D2, OR1D4, OR1D5, OR1G1, OR1I1, OR1J2, OR1K1, OR1L1, OR1L3, OR1L4, OR1M1, OR1N1, OR1N2, OR1Q1, OR1S1, OR1S2, OR2A12, OR2A2, OR2AG1, OR2AT4, OR2B11, OR2B3, OR2D2, OR2F1, OR2G2, OR2G3, OR2G6, OR2J2, OR2J3, OR2L8, OR2M3, OR2M4, OR2M5, OR2M7, OR2T1, OR2T10, OR2T11, OR2T2, OR2T27, OR2T29, OR2T3, OR2T34, OR2T35, OR2T4, OR2T5, OR2V2, OR2W1, OR2Y1, OR2Z1, OR3A3, OR4A15, OR4A16, OR4A47, OR4A5, OR4B1, OR4C11, OR4C12, OR4C13, OR4C15, OR4C16, OR4C3, OR4C45, OR4C46, OR4C6, OR4D10, OR4D11, OR4D2, OR4D5, OR4D6, OR4D9, OR4E2, OR4F15, OR4F17, OR4F5, OR4F6, OR4K1, OR4K13, OR4K14, OR4K15, OR4K17, OR4K2, OR4K5, OR4L1, OR4M1, OR4M2, OR4N2, OR4N4, OR4N5, OR4P4, OR4Q3, OR4S1, OR4S2, OR4X1, OR4X2, OR51A2, OR51A4, OR51A7, OR51B2, OR51B6, OR51D1, OR51E1, OR51F1, OR51F2, OR51G1, OR51G2, OR51I1, OR51I2, OR51L1, OR51Q1, OR51S1, OR51T1, OR51V1, OR52A1, OR52A5, OR52B2, OR52B4, OR52D1, OR52E2, OR52E4, OR52E8, OR52H1, OR52I1, OR52I2, OR52J3, OR52K1, OR52K2, OR52L1, OR52M1, OR52N1, OR52N5, OR52R1, OR56A1, OR56A3, OR56A4, OR56A5, OR56B1, OR5A1, OR5A2, OR5AC2, OR5AK2, OR5AN1, OR5AP2, OR5AR1, OR5AS1, OR5AU1, OR5B12, OR5B17, OR5B2, OR5B21, OR5B3, OR5D13, OR5D14, OR5D16, OR5D18, OR5F1, OR5H1, OR5H14, OR5H15, OR5H2, OR5H6, OR5I1, OR5J2, OR5K1, OR5K3, OR5K4, OR5L1, OR5L2, OR5M1, OR5M10, OR5M11, OR5M3, OR5M8, OR5M9, OR5T1, OR5T2, OR5T3, OR5V1, OR5W2, OR6B1, OR6B2, OR6B3, OR6C1, OR6C2, OR6C3, OR6C4, OR6C6, OR6C65, OR6C68, OR6C70, OR6C74, OR6C75, OR6C76, OR6K2, OR6K3, OR6K6, OR6M1, OR6N1, OR6N2, OR6P1, OR6Q1, OR6S1, OR6V1, OR6X1, OR6Y1, OR7A10, OR7A17, OR7A5, OR7C1, OR7C2, OR7D4, OR7G1, OR7G2, OR7G3, OR8B12, OR8B2, OR8B3, OR8B4, OR8B8, OR8D2, OR8D4, OR8G1, OR8G5, OR8H1, OR8H2, OR8H3, OR8I2, OR8J1, OR8J3, OR8K1, OR8K3, OR8K5, OR8S1, OR8U1, OR8U3, OR8U8, OR9A2, OR9A4, OR9G4, OR9I1, OR9K2, OR9Q1, OR9Q2, ORM1, ORM2, OTOL1, OTOP2, OTOP3, OVOL2, P2RX2, P2RY10, P2RY8, PABPN1L, PAEP, PAGE1, PAGE3, PAGE4, PAH, PATE1, PATE2, PATE3, PATE4, PAX4, PCDHB1, PCK1, PDCL2, PDX1, PFN3, PGC, PGK2, PGLYRP2, PGLYRP3, PGLYRP4, PHOX2B, PI3, PIGR, PIP, PIWIL1, PLA2G2E, PLA2G2F, PLA2G4D, PLEKHG7, PLSCR5, PNLIP, PNLIPRP1, PNLIPRP3, POM121L12, POM121L2, POTEA, POTEG, POTEH, POU2AF2, PPDPFL, PPP1R2C, PPP1R3A, PPP3R2, PPP4R3C, PPY, PRAC1, PRAC2, PRAMEF1, PRAMEF10, PRAMEF11, PRAMEF12, PRAMEF13, PRAMEF14, PRAMEF15, PRAMEF17, PRAMEF18, PRAMEF19, PRAMEF2, PRAMEF20, PRAMEF22, PRAMEF4, PRAMEF5, PRAMEF6, PRAMEF7, PRAMEF8, PRAMEF9, PRB1, PRB2, PRB3, PRDM14, PRDM7, PRDM9, PRG3, PRKAG3, PRL, PRLH, PRLHR, PRM1, PRM2, PRODH2, PROP1, PRR20A, PRR20E, PRR21, PRR23B, PRR30, PRR32, PRR5-ARHGAP8, PRSS37, PRSS38, PRSS41, PRSS55, PRSS57, PRSS58, PRTN3, PRY2, PSG11, PSKH2, PTCHD3, PTF1A, PTH, PTH2, PVALB, PVALEF, PYDC2, PYHIN1, PYY, R3HDML, RAB19, RAB3C, RAX, RAX2, RBBP8NL, RBMY1A1, RBMY1B, RBMY1D, RBMY1F, RBMY1J, RD3, REDIC1, REG1A, REG1B, REG3A, REG3G, RESP18, RETN, RETNLB, RFX6, RGS21, RGS8, RGSL1, RHOXF1, RHOXF2B, RIT2, RLN3, RNASE11, RNASE12, RNASE2, RNASE3, RNASE8, RNASE9, RNF186, RNF223, RPH3A, RPS10-NUDT3, RXFP2, RXRG, S100A12, S100A7, S100A7A, S100A8, S100A9, S100G, SAA2-SAA4, SAGE1, SAMD7, SASH3, SCGB1A1, SCGB1C1, SCGB1D1, SCGB1D2, SCGB1D4, SCGB2A1, SCGB2A2, SCML4, SCP2D1, SDR16C5, SEBOX, SEC14L3, SELENOV, SEMG1, SEMG2, SERPINA7, SERPINB10, SERPINB11, SERPINB12, SERPINB13, SERPINB3, SFTA2, SFTPA2, SFTPC, SI, SIGLEC12, SIGLEC7, SIGLECL1, SIRPB2, SIRPD, SLAMF1, SLC10A6, SLC12A1, SLC13A2, SLC17A1, SLC17A2, SLC17A3, SLC17A4, SLC17A6, SLC18A1, SLC22A10, SLC22A12, SLC22A16, SLC22A24, SLC22A25, SLC22A6, SLC22A8, SLC22A9, SLC2A7, SLC4A1, SLC52A3, SLC5A7, SLC5A8, SLC6A18, SLC6A19, SLC6A2, SLC6A3, SLC6A5, SLC7A13, SLCO1B1, SLURP1, SMCP, SMIM9, SMPX, SMR3A, SMR3B, SOFU1, SOHLH1, SOX14, SPACA1, SPACA3, SPACA5, SPACA5B, SPACA7, SPAG11A, SPAG11B, SPAM1, SPANXN2, SPANXN4, SPATA21, SPATA3, SPATA31A1, SPATA31A6, SPATA31D1, SPATA31D4, SPATS1, SPDYC, SPIC, SPINK14, SPINK7, SPINK8, SPINK9, SPINT3, SPINT4, SPMIP3, SPMIP7, SPMIP9, SPO11, SPPL2C, SPRR1A, SPRR1B, SPRR2A, SPRR2B, SPRR2D, SPRR2E, SPRR2F, SPRR2G, SPRR3, SPRR4, SPTA1, SPZ1, SRARP, SST, SSTR4, SSX1, SSX2, SSX3, SSX4, SSX4B, SSX5, SSX7, ST20-MTHFS, STATH, SULT1C3, SUN5, SYCN, SYCP1, SYT16, TAAR1, TAAR2, TAAR5, TAAR6, TAAR8, TAAR9, TACR3, TARM1, TAS2R16, TAS2R38, TAS2R39, TAS2R41, TAS2R60, TASL, TBC1D21, TBL1Y, TBX20, TBXT, TCF23, TCHHL1, TCL1A, TCL1B, TECRL, TEKT1, TEKTL1, TENT5D, TERB2, TEX13A, TEX13B, TEX28, TEX36, TEX44, TEX47, TEX55, TFAP2D, TFF2, TGIF2LX, TGIF2LY, TGM3, TGM6, THRSP, TLR8, TLX1, TLX3, TM4SF5, TMEM174, TMEM176A, TMEM202, TMEM207, TMEM213, TMEM225, TMEM235, TMEM273, TMEM72, TMIGD1, TMPRSS12, TMPRSS4, TNFAIP8L2-SCNM1, TNFRSF13B, TNFRSF17, TNMD, TNNI3K, TNP2, TOPAZ1, TP53TG5, TPD52L3, TPPP2, TPRX1, TPSAB1, TPSB2, TPSD1, TRARG1, TRAT1, TREML4, TRIM15, TRIM40, TRIM42, TRIM48, TRIM49, TRIM49D2, TRIM51, TRIM60, TRIM64, TRIM64B, TRIM64C, TRIM77, TRPV5, TSBP1, TSPAN16, TSPY1, TSPY2, TSPY3, TSPY4, TSPY8, TSPYL6, TSSK2, TTLL10, TTR, TXNDC8, UBL4B, UBQLN3, UBTFL1, UCN3, UGT1A1, UGT1A10, UGT1A3, UGT1A4, UGT1A5, UGT1A7, UGT1A8, UGT1A9, UGT2A3, UGT2B11, UGT2B28, UGT2B4, UGT3A1, UMOD, UNC45B, UNCX, UPK3A, URAD, USP29, VGLL1, VN1R4, VPREB1, VSTM2A, VSX2, VWC2L, WDR64, WFDC10A, WFDC11, WFDC12, WFDC13, WFDC5, WFDC9, WNT1, WNT6, WNT8A, XAGE1A, XAGE1B, XAGE2, XAGE3, XAGE5, XKR3, XKR7, ZAN, ZBTB16, ZCCHC13, ZNF366, ZNF683, ZNF735, ZNF816-ZNF321P, ZNF831, ZP2, ZSCAN10

Column: peerj-05-2829-s001.csv--tracking_id
Caption: in our detailed analysis. These criteria excluded 24 CTSs with a status of “NA” (**File S1**)  Coding transcript sequences with FPKM values of NANormalized FPKM values for monolayer and matrix samples. Coding transcript sequences removed from downstream analyses due to values of NA (not applicable)  Click here for additional data file
Genes (17): ANKRD20A1, APOC2, APOC4, C11orf52, DEFA3, F8A3, FN1, GAGE12E, GAGE12G, GAGE7, GJA9, GP1BB, GSTT2B, RBMY1E, SPANXA1, SPANXD, TEN1
